Gene lists read by software from the paper's tables and supplementary files (Rummagene). Names were converted to human gene symbols, whatever the organism studied; row order is not kept.

Genes (5): MMP9, JAK2, PARP1, HDAC1, CYP3A4
Column: FSN3-14-e71421.nxml-TABLE_1-Hub_gene; FSN3-14-e71421.nxml-TABLE_2-Target_protein

Genes (18): CYP19A1, PARP1, CYP17A1, MMP2, ACHE, CCR2, MAOA, SIGMAR1, HSD11B1, JAK2, NOS3, CYP3A4, HDAC1, NOS2, KIT, MMP9, SCARB1, CYP11B1
Column: FSN3-14-e71421-s001.docx-0-Gene

Paper: PMC12887449
